Gene lists read by software from the paper's tables and supplementary files (Rummagene). Names were converted to human gene symbols, whatever the organism studied; row order is not kept.

Genes (25): RXRA, RPL32, EEF1A1, GATM, NR3C1, PPARA, GHR, RPS5, HIF1A, TFEB, IL1B, HSF1, MYH6, CXCL8, BMP7, IGF2, HSF2, IL10, SOX9, EPAS1, CKM, APOE, LYZ, BMP4, PPARD
Column: 10695_2021_Article_929.nxml--Gene_symbol
Caption: To establish a screening panel for key steps of the developmental process, we included 2**1**  Gene-specific primer set used in this studyReference genesEEF1A1RPL32RPS5Target genesStress responseEPAS1HIF1AHSF1HSF2tOSTF1NR3C1Immune responseCXCL8†IL1BIL10†LYZCell homeostasisTFEBNutritional statusAPOEPPARAPPARDGrowthGHRIGF2Energy metabolismCKMGATMGonadal maturationSOX9OrganogenesisBMP4BMP7MYH6RXRA

Paper: PMC8026417
